Gene lists read by software from the paper's tables and supplementary files (Rummagene). Names were converted to human gene symbols, whatever the organism studied; row order is not kept.

Genes (2189): LIG4, SPRED2, STEAP3, RREB1, ACVR1B, FOS, RANBP1, INTU, FAR2, SRSF2, AHNAK2, CCDC88B, TRMT6, RGS2, ARRDC4, UBE2J1, DCAF4, STX11, EAPP, MDM2, ZNF431, FGD3, ERCC4, RELL1, CCPG1, LRRC2, LYN, CIT, PDGFD, HCAR2, APPL1, KPNA1, ADGRE2, LVRN, DUSP2, RPS6KA1, DCTN5, APPL2, STT3A, MIS18BP1, ATP8B4, METRNL, ZNF26, LMNB2, PITPNB, PREX1, MED22, CIAPIN1, UTP15, MEDAG, BEST1, SMIM12, ZNF799, AMPD2, CWC25, TMEM71, PDLIM4, TOR1A, LATS2, RMND5A, ANOS1, RIMOC1, ADAM33, PMP22, PMS2, PDP1, RFESD, LSP1, KCTD8, DTD1, SPAG17, SLC7A6, TESK2, DZIP1L, AAR2, TRMT5, DGAT2, PRKCB, P2RY8, MCUB, ATP13A3, TMEM119, VASH1, VMP1, TXNL4B, ZFYVE27, SLC9A9, FERRY3, DNAAF9, PEDS1, IL33R, TMEM165, BCL3, RCL1, ORMDL3, ZNF142, RAI1, DYRK3, SUB1, TMT1A, ABHD17B, MRTFB, MRM3, POGK, PAN3, TRAF2, TIPE1, NOD1, TMEM41B, LILRA6, VGLL3, BAG5, LEPR, FPR2, LILRA5, RTL10, CYP20A1, SMAD1, SPRY1, H2AZ1, CD109, TNFRSF10C, ANKRD52, CEBPB, TNFRSF10B, MARCHF6, SLC20A1, ZYX, JARID2, MIEF1, IRAK3, TNFAIP6, ARPC5, R3HDM4, EBF3, CCDC102A, PTX3, TEAD4, RBBP6, DUSP19, MYD88, BCL2A1, HAUS7, TOE1, NXT1, LARP7, TRIM35, DUSP4, DKC1, TAF1D, NFIB, PFKFB3, ROCK1, CCSAP, TAX1BP3, MXD3, UBA7, RBAK, LZTFL1, WSCD1, ALKBH2, CSRNP1, APOBEC2, RBM48, ZUP1, MTERF2, FGD4, CD14, IGFBP5, RASL12, ZNF827, RNF138, SH3GL1, VIRMA, PSEN1, PRUNE1, HEPH, SYT2, MYO5C, DOC2B, NBPF1, NUAK2, MTMR3, SYTL4, HNRNPA3, ITM2B, HIF3A, BATF, ADNP2, SGK1, SLC35B4, RC3H1, MAB21L1, UTP14A, XBP1, TRPM6, BTG1, AADAT, HRH2, DCAF13, IL1R1, HPS3, TRIM63, DORIP1, APBB1IP, EGR3, NAV3, F3, ZNF267, PRKCD, C17orf107, MAK16, ARMCX4, TRIT1, INTS14, RASSF2, RILPL2, FUCA1, SOD2, NAA40, P2RY13, ZSWIM3, ARHGAP9, CITED2, ZCCHC2, KCNJ2, CLEC7A, KIF3B, AQP4, EPN2, KCTD1, HK2, INTS10, CDKN1A, ADAM8, NR4A1, JAML, UGCG, RB1CC1, TUBA1A, NANP, SAP30BP, PDP2, SMOX, KTI12, U2AF1L4, TACC1, FAM50B, GLIS3, CSF3, LTBR, SLC1A5, KDM4C, TINF2, CCL2, STAG3, AFF3, FMNL1, GMFG, ST7L, RAB27A, CD53, CSNK1D, SLC13A4, SIGLEC1, REV1, FES, SIRT4, CD300E, CISH, FAM120C, PHC2, SMARCAL1, TLR2, ADAM17, PDIK1L, PYGO1, DDX60L, KLHL38, LIPG, CFLAR, RHOG, MAX, CRK, EMP1, NRBF2, GFPT2, CALM2, TAOK3, EBNA1BP2, DDX5, PTCD2, LIFR, APOL2, ZZZ3, CCNY, ASB14, STX12, OSMR, KLHL29, USP12, SNX33, MSX1, PER1, HELB, MPZL3, S100A12, POGLUT1, OGG1, CHUK, TREM1, SUCNR1, MAP4K5, MSL1, MBNL2, PROK2, GLUL, SNX5, CFP, PTAFR, ARRDC2, PRDM8, PALM2AKAP2, FADD, PIK3IP1, SAP30L, ABCC2, IQSEC1, TBC1D14, IGSF11, CCDC6, SIK2, PTGS2, URB2, NEO1, SLC31A1, TOMM70, KCTD2, TFPI, KCP, PPDPFL, GBP1, FZD8, CPM, CNOT2, MAPRE1, FKBP2, PIK3R5, S100A8, SAMSN1, TLE3, C5AR1, FAM222A, CXCR1, AQP9, SRGAP3, COA7, HOXC8, TYW2, ZPR1, SERPINB9, NFATC3, SPNS2, ARID5B, CMTM6, RESF1, COL5A1, DDIT4, PKD1L2, ACVR2B, PITPNC1, RARA, SPRTN, SLC11A1, ST3GAL1, DOCK8, MAPK14, SFRP2, REL, NRIP3, RXRB, TAB1, ZNF652, UBALD1, IL18RAP, KDELR3, OSBPL6, RALA, DOK3, ZNF490, NEMP2, GPR65, ADGRG6, C2CD4B, EFHC1, NBPF14, MMP3, RETREG2, GPRC5C, TP53RK, NGFR, SCAF11, ADSS2, MAPRE2, B3GNT5, ABTB2, RBM17, KLHL6, CA4, PTPN7, RCOR2, VAMP4, ERI1, TNFSF9, CPSF2, MAPK13, SIRT7, C1orf35, GJA1, JAK3, FRMD4B, POLR3C, RAB20, INHBA, SPIDR, GGCX, PXDC1, MPDU1, RHOBTB3, CHRNA10, TSNARE1, JUN, USF3, VPS9D1, ZNF250, DPEP2, ANPEP, PHETA2, FBXL22, IRF7, CR1, ITGAX, TMEM170B, RHOBTB2, DEPP1, GRIA3, CFAP20, SERPINA1, DDX3Y, NOCT, NECTIN2, KDM6B, MEGF6, DHX34, GPR68, IGSF3, IFITM3, AVL9, CBX5, TDG, CRABP2, CMKLR2, BMF, SMAD5, CNOT9, HLA-B, MTSS1, SEMA4B, OTUD1, PGGHG, TADA1, ADPRH, FAM174B, VEGFA, S1PR4, ANGPTL4, SLAMF1, PLEKHF2, CD55, ABCD2, DNAJB12, SYT7, EIF4A1, SERINC3, FLOT1, NRL, PRKD1, MYOZ3, EVI2B, TTLL4, EZH2, RCAN2, EVA1C, RALGDS, BTN2A1, APTX, S100P, SLC39A1, CD44, DNAJC27, ZFP2, APCDD1, BATF2, ESR2, PIAS3, POLD1, SRSF6, SLC66A2, RBM7, KLF4, RBBP8, TRAF3IP3, RECK, ASB10, ADAMTS12, BACH1, CAPS, BASP1, SESN1, ZC3H14, GCA, PGBD1, ZNF274, MAP1B, ERRFI1, NREP, LANCL3, GAB3, RPL36AL, SERPINB1, FBXL17, PMAIP1, CYBRD1, APOBEC3A, CLEC1A, SOX13, NPTX2, SRSF5, RALGPS1, E2F4, ANTXR2, RAMP3, LGR5, VNN2, SRP72, BMAL1, TRIL, KCTD21, PDE4D, CSKMT, CYS1, ZBTB7B, THNSL1, DUSP1, SLC25A25, DEGS1, NABP1, POPDC2, IL1RAP, RFLNB, ATF3, AKIRIN1, CCN2, ELF4, ZCCHC9, NFIL3, INPP5E, ANGPT1, FAT4, CCL8, CERK, CSNK2A2, SOCS3, FAT2, CASP1, MXD1, HFE, AMMECR1L, IMP4, FCGR3B, TOGARAM1, EML4, GPX8, SP110, CLASP2, GEMIN2, SLC39A11, INMT, CAV1, BLCAP, PELI2, AGTR1, FLT1, CH25H, ACKR3, SRGN, TNFRSF1A, BMP2, PCSK6, ZNF559, SECTM1, CIB1, TBC1D4, SRP19, CMIP, TFPI2, LILRB3, PMM2, C19orf38, GABARAPL1, SLC25A28, ITGB2, PISD, PPIL4, MNDA, DHRS7B, CLOCK, PUS10, PACSIN3, IFITM2, GPR183, SEMA3G, ROM1, DHX36, CSF3R, FBXO5, ZNF75D, MGME1, CCN5, ZSWIM6, NOVA1, LTV1, UTY, SULT1B1, CUL5, RTL1, IPO13, CXCL10, WFS1, LBH, TBC1D30, LILRA2, ALOX5AP, SRPRB, AMOTL1, DENND3, GPRC5A, ADRA2B, S1PR1, HOXB7, FBXL4, LURAP1L, EPHB1, NAA80, INHBB, ART1, PPP1R3C, ANKRD29, KICS2, RASSF5, LSM14B, LRRC14B, CCDC51, GAB1, CIART, TGS1, MYC, BCL9L, LIMD2, POGLUT2, BHLHE40, IL6, METAP1, HNMT, ZNF610, LMAN2L, IGSF6, CDC42SE1, EFS, TRIM27, FAM53A, CSAD, AKAP12, ERO1A, WDR89, SOCS6, MBOAT7, TBC1D8B, ELMO2, SCAI, DHDDS, FAM78A, TMEM208, FZD1, TNFRSF10D, IRF2BP2, MEX3D, FPR1, OLFML3, TRMO, LILRB2, TPST2, TTPAL, ITGB6, CCRL2, MBP, UTP4, NLRP12, PLPPR4, KLHDC10, EHMT2, MSC, OSBPL9, YOD1, SLC39A14, EGR1, FIGNL1, PTPN3, DAGLA, SENP5, PPP2R5C, NLRP6, KMT2B, ADAMTS5, EIF4A3, B3GLCT, EN1, FAP, RBL1, PGF, MINDY2, ACSL5, TIMP1, ZNF366, FZD5, UTP3, ALG10B, CXorf38, CTXN3, ATG16L2, PTPRC, MAP3K8, DENND5A, OSBPL2, BMP4, JADE2, RELT, ZBED8, TPM4, SHOX2, C17orf58, TMCC1, AFF1, MED30, RNF19A, THBS3, PLEKHA8, RMI1, ZNF550, ZNF222, DNM1, SRSF3, ATP6V1B2, SLC30A5, EDNRB, LSG1, MS4A2, FAABTP, NECAB1, SPATA2L, PLA2G4E, RASD1, CXCL1, MEX3B, NET1, PPL, GADD45B, ARK2C, BLTP3B, EDA, KAT14, WBP1L, SERTAD1, PHF12, GPR34, HMCN1, IPCEF1, NFATC2, IFNGR1, SNX32, R3HCC1L, PUS1, NBAS, ING3, PPP4R1, PEX12, LOC400499, RAB5A, FNDC4, GNL2, CHI3L1, SOCS2, EBF2, USP38, ETV3, RHOBTB1, FAM221A, CALCR, GDI2, CCDC9, DENND2C, LRP6, APC2, ZNF394, UBP1, GPSM3, CCR1, LIMK2, OLFML2B, NR3C2, TLE1, FFAR2, CLDN5, RBM23, SOCS1, EMG1, ERMP1, HDIP1, KCNJ8, NCF2, GMIP, ARRDC3, SYNE1, BATF3, ZNF121, FREM1, RMC1, FYRD1, CTH, IL17RA, NIP7, VPS33A, THRB, DYNLL1, TSPAN2, WDR91, CDO1, RBM38, INTS2, ADCY1, SAV1, SOCS7, CXXC5, SRA1, ZNF30, DCP2, TPGS1, LMOD2, SASH3, ZKSCAN3, SSC5D, TMEM234, CCNJL, LGALS8, CDC50B, USP6NL, BIRC3, PAICS, MMP16, TSPAN8, KCNS3, KLHL31, IP6K3, UBE2N, KLHL15, NOTCH1, ZNF669, IFIH1, RCC2, KLHL18, TNFAIP1, PPAT, IER2, IL6ST, NAMPT, AKAP13, TFEB, GGNBP2, PDE7A, THEMIS2, PLEK, MIF4GD, ATG4A, RUNX1T1, SH3D19, UBLCP1, TAF5L, PHTF2, FGF12, SAA2, FAM91A1, TBC1D22B, CCDC50, NOVA2, RHOU, BAZ1A, CCND1, EBLN2, NDRG3, SORL1, TIMM23B, PUS3, IL18R1, ADM, NOS3, POLR1C, SMCHD1, MAN1A2, IL15RA, PLEKHO2, OSBPL8, PPCDC, PAGR1, GTPBP3, PPP2R5A, DCUN1D3, SMIM3, RAI2, HERC6, CORO7, UTP6, EIF3I, FHDC1, LCP2, YTHDF2, ITPRIP, KLF2, CENPC, IQCN, SDF2L1, HSH2D, KLF14, THBS1, GOLGA1, KAT8, JADE1, SAMD4B, SLC39A7, GAR1, HACD3, LZTS2, ANKRA2, FRY, KCNMB4, DHODH, AFF2, CEBPG, PYGM, CDC42EP3, SERPINE1, TNC, RDH10, PHF20L1, PLBD2, ADAMTS6, SESN2, ALDH1A3, PHLPP2, HECW2, ECM2, SLC18A2, CYTIP, RASSF9, NUDT12, JMJD4, CIMAP1B, CXCL2, DUSP10, TXLNA, TEAD1, TREML2, PLEKHG6, CCNL1, GPR176, ZNF12, KLF15, ZBTB16, MAP3K14, TMCC3, ELL, IER3, SLC16A6, FBLN5, CLCN3, VAV1, CEBPZ, ZC3H12C, POLR3B, ZNF444, PUDP, PARM1, CEACAM1, PRMT2IP, DTX1, ZNF436, FCGR2A, NEDD4, RSU1, PPP1R3D, FUS, IRS1, PSMC1, ALPL, HDC, ABCA8, BRAF, HLF, KCNJ5, LARP4, ACAT2, GATAD2A, FOSL2, SIK3, ZNF583, KIAA0040, MAP2K6, PPM1K, ZGPAT, TLR1, RGS16, SCN9A, MOCOS, CCAR1, TP63, DIS3, NR1D2, NFKBIA, DDX21, ARL11, TBC1D8, SLCO2B1, TIMP3, TBX18, ZNF792, STARD9, RBM47, TAF7, MCTP2, VIPR1, TIAM2, FOSB, SEPHS2, CES3, DDX23, ZNF207, RARG, ZNF189, PHACTR1, TNFRSF4, KPNA2, ZNF558, ASB15, FAM124B, LDLR, CRIM1, UTP23, FAM20A, SLC16A9, INTS11, PPIF, MPP7, RHOH, CEP126, ST3GAL4, RPP25, ICAM3, JUND, PTPRE, STEAP4, PRRC1, SGPP1, NFKB2, C3orf49, PABPC5, CHST14, MXRA8, DIXDC1, PHETA1, PDZRN3, TTC21A, CORO1C, CENATAC, KSR1, CEACAM3, EGR2, IRF1, SEMA6A, SLC38A3, PIM1, MX2, MOCS1, IRAK2, PYCR3, S100PBP, DIAPH1, GRPEL1, ELOVL5, RASA2, GLIPR1, GPCPD1, DDX18, TMEM154, GADD45A, ADGRE3, ZXDA, GBP5, FJX1, APOBR, MDM4, HCK, DLG1, ZSCAN20, RAB13, F11R, MTMR12, GRIP2, C8orf33, MFAP4, LUM, MYO1F, GTPBP1, ADAP2, HSPD1, FADS3, ETF1, CPNE8, SMURF2, CLEC5A, DUSP6, FKBP9, TUT7, RAP1GAP2, S1PR3, HMOX1, KLHL25, STK10, PRR5L, SIX4, TCF7, SLC66A1, CAP1, GCH1, MASTL, ARAP2, IL1RN, TCEAL3, USP53, TNS1, CENPL, NFYA, IFI16, C5AR2, HMGXB3, RSBN1L, CCNH, ISG20, ODR4, ZNF862, SKIL, MTMR4, ERCC6L2, NPAS2, ANKRD6, ZNF195, MEFV, CD248, UBASH3B, SLC16A12, TGFBR3, NTRK1, ACBD4, LCA5, WDR45B, YIPF1, FNDC3A, ZNF276, JUNB, RIOX1, SLFN11, MSANTD4, PARP16, FIGN, TNFAIP2, CCNJ, QSOX1, SDCBP, STK17A, LONRF3, PDK4, PLCG2, SBNO2, NOL10, VDR, RRN3, SGMS2, BTBD3, TSHZ1, IRS2, PNPLA8, SLC25A30, LCP1, RAB2B, SOX7, DPYD, CTSL, SLC45A3, PCED1A, LYZ, EEF1A1, STOM, BZW1, IARS1, ZFHX4, RIPK1, APOLD1, SLC46A1, CD69, LIF, FBXO45, KCNA7, HIF1A, PNP, PPM1L, KIAA0408, SP3, CRTC3, OSM, PTBP1, ARID5A, RLF, H3-3A, SRSF7, NOD2, FCMR, OSBP2, SLC25A44, INSIG1, CRISPLD2, KCNIP2, ETS2, PPP1R15A, ARRB2, GPR18, ARFGAP3, ARPC1B, ZNF451, APOL4, CXCL8, ARHGEF15, ARL5B, RAB3IL1, NDRG1, ADAMTS9, MT1X, CSTF3, TMEM65, QPCT, ATF5, LRRC17, MMP19, MAP3K12, ICAM1, PPP1R3B, CCDC110, ARL13B, E2F6, ABHD13, LOC102724250, SIGLEC9, BCL2, TOMM5, BIN3, EME2, CHST3, ZNF79, SP140, TMEM11, VCAM1, RLIM, CXCL16, GK, PIAS1, SPTLC3, PRKCE, FAM43A, EFHD2, LTB4R, FAM168B, CHAF1B, TOPORS, TRIM32, CYTH4, COQ10B, WAS, SLC22A5, LIN7C, KLF6, ZNF449, COL5A3, TOB1, IRF2BPL, ZNF341, USP27X, NOC3L, MARCHF8, SGCB, FAM107A, CD34, JDP2, SPSB2, NKIRAS1, SRSF8, PVR, SUN1, PRTFDC1, TMEM232, TBCC, HSPE1, RGCC, AGL, TRIM22, ZFP36L1, CSF2RB, CAMKK1, RAB35, LMTK1, VASP, DOLPP1, CD300LB, DESI2, ARID4B, LAMB3, B3GNT9, REV3L, CEP76, CXCL3, CDC42EP2, FOXO1, TEF, DIDO1, TSPAN4, SLC1A3, BCCIP, JAG2, APOL6, SNN, RYBP, GOSR1, EXT2, PTPRD, ZNF35, PPFIBP2, HIPK2, FGR, LRSAM1, SLC2A10, C2orf42, HBP1, MOSMO, ASB4, BTBD7, EXOC8, IL6R, ABCA9, ADGRG1, CSF1R, SEMA7A, ZFP36L2, RAP1B, MED13, KHDRBS3, KBTBD12, MTCL3, ITFG1, CEMIP2, VCPKMT, TNFSF8, CTSS, AGT, ARPC4, BHLHE41, PHLDA1, OLFML1, SKP2, ST8SIA5, CORO2B, MBD6, INKA1, GGTA1, CDON, RNF19B, SLC35A4, RPS6KA3, DOK7, ISLR, EPOR, KLF10, UNC5B, SNED1, DUSP12, EEPD1, PKDCC, HNRNPLL, EYA4, CSNK2A1, HSDL1, FAAP20, ZBTB7A, ADAMTS1, PDPN, ZNF626, ZC3H12A, MLEC, MT1E, SF3A3, SEMA6B, TGIF1, SCRG1, PML, SERTAD3, CHSY1, PARS2, LTC4S, ANK3, TIFA, SCARF1, TNFSF13B, NOP58, LAT2, MAN2A1, IRF4, PPP1R3A, GOLPH3, CPTP, LILRA1, TLR8, ERN1, KCNE4, SLC9B2, TBP, ZNF331, ZNF460, PFDN2, HDAC9, AMD1, IL1B, PTGS1, HPSE, WDR5B, RNF112, CYP4F3, LRRC30, LIMS1, PLD1, ZNF333, AGPS, BCDIN3D, RPE, NCK1, SPHK1, SLC2A1, RAN, SHKBP1, CASP4, LRG1, KY, SNAP23, PDE4B, TSC22D1, CHST9, ZNF200, RETREG1, TRIM52, CCN3, IER5L, STEAP1B, TMEM87A, FUT1, PIGW, HSPA6, F10, DISP1, ABHD5, LILRB5, SEMA4C, IFITM1, NFKB1, APOL1, GLMP, BLTP1, UBE2W, BLOC1S6, DTX4, GTF2A1, CYBC1, TUBB4B, ERLIN2, LPCAT1, INPP1, DNAJB1, BTBD19, YTHDF1, DENND1C, EMILIN3, RBMX, PPP4R3B, MT1M, ZC3H7A, TRIB1, TM7SF3, SLC12A2, SLC27A1, SLC49A3, SLC71A1, CBLN4, SERPINB8, ABHD17C, ZNF7, SRGAP1, ALG2, MAP3K9, WDR35, MRAS, KCNAB1, PNO1, CLEC3B, TYMP, TBXAS1, LGALSL, HIPK3, FSTL3, PAPPA, GPX3, AGFG1, CALHM5, PPP1R3G, OASL, IFFO1, P3H1, SNX20, XPO6, LRRC25, VASN, SLC19A2, NBEA, DUSP16, EEIG2, OSR2, ZNF473, AFAP1L2, EPHB3, CORO1A, HOPX, ARHGAP15, CYP1B1, SNRNP40, CMTM2, HS6ST3, CAMK2G, ABL2, PRR14L, IPO5, DSEL, MED27, MICAL3, EIF3M, BTBD8, SELL, VMA22, LAMA3, LPIN3, CERCAM, FAM193B, SOX17, PER2, RHOB, ATP6V0A1, RFC2, CRLF1, NBEAL2, ATP6V1A, IL4R, MS4A6A, WDHD1, MAFB, FAM107B, TM4SF1, PICALM, PLEKHH3, RNF125, SDCBP2, USP24, MTRF1L, CD300A, PYGO2, ARHGAP28, MTX3, IL17D, PGS1, STC2, SLC19A1, NFKBIE, FRMD8, BRIX1, EIF4ENIF1, RASD2, SLC25A1, DAZAP2, SNRPE, EPHA2, ARHGAP26, H3-3B, XIAP, PPRC1, ADGRF5, NUSAP1, CCDC174, SGPL1, PUM3, C3AR1, RAB11A, LENG9, AXIN2, MS4A7, PTPN12, MTRFR, ATP2C1, TRPC6, ZNF425, PER3, ARL10, TIMM9, FAM171B, GLI2, RTL8A, SNAI3, ADD3, TMEM215, NNMT, PLAU, DDR2, EPHB4, SLC12A7, MLKL, HLA-DPB1, WNT5A, FRMPD4, NECAP1, FAM13A, MRPL35, RUBCN, LITAF, RFX2, HERPUD1, SCYL3, ZBTB41, IVNS1ABP, ABCA6, LMAN2, RIC1, ZNF410, RUBCNL, RAB5C, MTUS1, DDX28, DDX39B, FCAR, AUTS2, TM2D2, TLR4, ITGA10, ITPKC, RNASE1, MACIR, ACTR3, APLNR, PARPBP, ACHE, NR6A1, AKNA, POR, CAVIN3, FKBP5, LAYN, EVI2A, SINHCAF, SUFU, FOSL1, SNRPD1, FERMT3, ATG13, LPCAT3, HLTF, PBX1, F5, PSMG1, PELI1, MIER1, DYNLT5, FHIP1A, TBC1D2B, NR1D1, CNOT6L, INTS9, DDIT4L, UBE2D1, CPA3, USP36, C2orf69, LRP10, STARD4, SMURF1, ATOSA, SUSD6, KDSR, RIC8B, TUBGCP3, MAGOH, ROBO3, NDEL1, IL1R2, QTRT2, TCAF1, PGAM5, STOML1, SDE2, LAPTM5, SP1, KYNU, TNFSF14, CD93, ZNF608, CD300LF, TAGAP, RBM45, HTRA1, PIK3C2A, GPAM, NUP58, ZBTB21, SOCS4, TRIM69, CA13, GLRX, ELOC, BRD2, KLHL28, B4GALT1, REST, CGAS, CRY1, CSF2RA, LRRTM2, IGIP, NAA60, TTC14, ELF2, MIDN, CAPN7, SERPINA3, RICTOR, PILRA, CASS4, MAMSTR, C11orf24, GATAD1, CASC3, ADGRG2, RRAD, THBD, ADAMTS4, SLC35G2, RGS14, NUAK1, RBKS, RIT1, MAP4K3, ZNF107, ANKRD12, TOP1, RUNX1, ZDHHC18, ZNF136, FAM89A, ERBIN, TJP2, FSAF1, KLF9, TMEM131, LMNB1, UCP3, BCAR1, YIPF5, CD83, HCLS1, RPS6KL1, JMJD1C, AK6, PRKCQ, DOCK5, PIM2, GNAI3, RAB11FIP4, LRRC8D, FRMD6, TRIM23, SOS1, NAV2, MAT2A, CDK6, CDK2, ZNF556, AZI2, PITX3, MAFF, SIRPB1, CLK3, CDK17, COTL1, CD200, UIMC1, MYO1G, ZFP36, LLPH, TOB2, RAB34, NFKBIZ, CNN2, GTF2H1, PDE5A, UCKL1, IDH1, NGDN, SEMA6D, P4HTM, ZFC3H1, MVB12B, NID1, PYGB, FZD3, USP25, PCF11, MAFA, GPR137C, HAL, MEX3C, WNT4, STXBP2, HIVEP1, UBA2, ADA, BACH2, SLC36A1, FBXW7, CYREN, AKAP8, MYO9A, KCNJ15, CHST2, DBNL, CEP85, BEND3, PIK3R1, FYB1, QNG1, PPP2R1B, ATP6V1C1, C11orf96, KCTD3, ACTB, CXCR4, SLC2A3, TAGLN2, MAMDC2, NYNRIN, CREB3L1, REXO2, EXD2, TMEM127, EIF2S1, HAS2, SNU13, TSC22D3, PLXDC2, ACTA1, CPD, PLEKHG1, ENC1, SCRN1, SLCO4A1, NR4A3, CAPN6, CHL1, TEX2, NME1, ARHGAP30, MOB3B, ENTPD7, CCDC71L, TAP1, LILRB1, TRAF3IP2, NR2F2, P2RX1, TMEM187, AP4M1, DNTTIP2, ALDH5A1, PLS3, ACKR1, TRMU, CERT1, ARHGEF2, HDAC10, NFAM1, TIGD5, SLC7A11, ESR1, HLA-E, SPATA13, UBE2D3, NHERF2, CAND1, HGF, MMP25, DBP, PTPN4, DCP1A, ZDHHC23, TNFRSF10A, KLHL8, NFX1, MYF6, TCTA, GEMIN6, PUS7L, ZFYVE9, PLK2, CD58, KATNBL1, ZNF74, CHMP1B, MRTO4, TTC13, RBM28, PAQR8, TNFRSF1B, SAR1A, DNAJB4, UBTF, ALDH1L2, UPP1, WDFY4, FLVCR1, SLC7A5, AMIGO2, HTRA3, RRS1, HAPLN3, BID, MYOD1, CHD1, CBFA2T3, ZNF727, TCIRG1, MCMBP, PSMD10, RFFL, MEIS1, LRRC58, SLC25A33, CREBRF, SELE, DENND4C, LPAR6, PPP1R18, FNIP1, S100A9, GCNT4, UAP1, TOR3A, ATAD2B, VPS35, HSPA1B, UBE4A, RNF150, CDC7, B3GAT3, TMEM86A, XPOT, NAA30, OGFRL1, RIPK2, ZBTB37, TP53I11, SIGLEC10, MAP3K3, PLXND1, TGFBR1, FZD7, HAS1, ANGEL2, MT2A, UBTD1, SLC1A7, TRAF4, FAM110D, PHF23, INAFM2, ZNF398, KIF21B, JOSD1, PHF13, SPTAN1, PURA, NAP1L5, CKM, ITGA5, CSF1, PLSCR1, SPTY2D1, ASAP2, SPI1, CHAC1, CLCN5, ST6GALNAC3, SALL2, HES1, PIM3, RBFOX2, CARS1, STC1, NRG2, CDC42EP4, TUBA4A, SLC22A4, SETD6, HACL2, AMIGO1, LRRC32, XPO1, ARG2, TMEM167B, GPN2, ADGRG3, FOXO3, CBR3, CD48, UAP1L1, ZBTB35, STX6, NCOA7, ALG6, PLK3, DSN1, DZIP3, RAB7B, SLC30A7, LANCL2, PTGIR, ADH1B, TAF4, ZNF148, SPRY4, FCN1, PRRG3, P2RY2, PTGER4, DNAH17, EEF1A2, PADI4, MARVELD1, TIMP2, KCNA5, FBL, ZNF616, CDK13, ZCCHC7, ECE1, PAFAH2, CEBPD, NHLRC3, NUP35, NLRP1, SLA, HELZ2, ALOX5, FAM117A, GCNT1, TRA2B, PPM1D, NLRP3, CREM, SAT1, HOXA11, EBF1, LST1, MEN1, MOB3C, PRMT9, SPIN3, RAE1, TANK, RBM24, GPR132, VCF1, TYSND1, MXD4, ACTN1, HGH1, HEY1, NLRC4, ANXA9, MIX23, DIPK2A, TRNT1, TIPARP, EIF1AD, EML1, TET3, RSL1D1, PKD2L2, USP3, BEST3, WDR43, RASGRP4, PTRH2, ADRB2, RAC2, GRHL1, SLC38A2, G0S2, SOX4, MEOX2, IRF9, C16orf54, ARX, TMEM109, MAGEF1, SEMA4A, TRERF1, NBPF9, GADD45G, UNC13D, RBM22, ZNF81, STK17B, NFKBID, AMMECR1, ASCC1, RNF149, DUSP5, NAIF1, PLAUR, MPV17L2, ZRANB3, CHST11, RELA, PPP1R15B, PAG1, REC8, AJAP1, GFRA2, MGAM, CLEC2B, MT1A, KLF11, FLRT3, GSK3B, ZC3H6, KHDC4, TGM2, VPS54, CXCR2, PPME1, TUBG1, RFT1, FURIN, AOAH
Column: 41467_2020_18412_MOESM3_ESM.xlsx-muscle_transcripts_EXF-Symbol
Caption: inducing oscillations with a 24 h period in a small proportion (8% EXF and **1**)  Supplementary Data 1

Genes (542): ELMO2, LRRC8D, ITM2B, POLR3B, PPM1D, NANP, ASB15, TRIM22, EIF4ENIF1, CCN2, FAM222A, TSC22D3, CLOCK, KCNS3, ADH1B, LRRC30, RHOB, GCNT4, FAT2, KLHL18, SLC19A2, DTX1, MAP4K3, SLCO2B1, TMEM208, YOD1, DIDO1, TGFBR3, JARID2, PURA, CSTF3, AJAP1, CRTC3, CAPN7, BMP2, FAR2, RFT1, GOLGA1, SRP19, EXD2, LZTFL1, HAUS7, MAPRE2, KY, PEX12, TRIM27, PER1, PARP16, CYS1, SNAP23, MYOZ3, CSNK2A2, SLC16A12, CEBPB, FAM168B, CCPG1, MSANTD4, ZNF436, FADS3, ARRDC2, NEDD4, ZBTB7B, LGR5, MOB3B, RRS1, CA4, ZNF81, KCTD21, IGIP, NR1D1, PMAIP1, TGFBR1, KCTD1, CLCN3, SLC38A2, SLC27A1, C11orf24, ARHGAP28, CES3, PELI2, ASB4, ARID5B, ZNF207, LRP6, BCL9L, TFEB, ZNF827, RASL12, ST3GAL1, AUTS2, SPAG17, HOXC8, ZC3H14, FAM124B, ATF5, TRIM52, ZC3H12C, CLK3, MAP3K9, CIAPIN1, S1PR3, G0S2, PPFIBP2, DDIT4L, TMEM86A, IFFO1, CXXC5, INAFM2, UIMC1, RCOR2, KPNA2, DUSP1, PPL, GPN2, NUDT12, CDK17, PPME1, SKP2, GLUL, COL5A3, SEMA6D, DHRS7B, TTC13, ZNF425, TLE1, CXorf38, CBFA2T3, SOX13, ZC3H6, MRAS, TAGLN2, EXOC8, SLC36A1, NECAB1, TNS1, WDR89, ASB14, UBE4A, VPS33A, SLC39A7, PPP1R3D, MVB12B, CASC3, E2F6, ACKR3, RHOBTB2, SESN2, EPHB1, SOX4, PCF11, FBXL22, BMAL1, FOXO3, ACVR2B, LPCAT3, LIG4, DUSP12, UBTF, ARL10, LGALSL, ENC1, ARG2, STX6, MPP7, TSPAN8, ERCC4, RTL10, VCF1, FNIP1, CIART, QSOX1, SLC38A3, LONRF3, SRSF8, ST8SIA5, DENND2C, TP53RK, CRIM1, ZNF267, KLHL29, CCDC6, HLF, RBL1, FZD8, MED30, BACH1, HBP1, NET1, IRF2BP2, MSL1, ERLIN2, SLC66A1, ARRDC3, PARS2, VPS35, TMT1A, DNAAF9, KCNE4, ITGB6, SESN1, ZKSCAN3, POR, MT1X, NDRG3, SKIL, RNF138, EEPD1, KLF11, MS4A6A, MIF4GD, PPP2R5A, BLTP1, AQP4, INTS2, AKAP13, GOLPH3, ZBTB37, DBP, MOSMO, PBX1, UTP15, USP25, ZNF35, MARCHF8, USP38, NRG2, IRAK3, RALA, NOD1, PDZRN3, BIN3, TIMP3, RNF150, INPP1, SLC35B4, RICTOR, LMNB2, LMAN2L, TMCC3, UTP23, MPDU1, PDPN, PYGO2, MRPL35, HERPUD1, TOE1, LARP4, NFKBIA, APOBEC2, TFPI, PRKCQ, SMURF1, GPRC5C, GABARAPL1, PER3, ANKRD12, PDP2, INTS9, NTRK1, MAFA, PUS10, EN1, APPL2, MED22, SIRT4, RHOBTB1, ZNF250, JUN, LRRC58, ADPRH, TRIM32, POGK, ZBTB16, FBXO45, THNSL1, FNDC3A, LANCL3, DPEP2, SLC16A9, ATOSA, HGH1, TBC1D22B, USP3, SOCS7, SRGAP3, ADCY1, SMIM3, ATAD2B, NAA60, CHAF1B, SLC25A33, TACC1, PPP4R1, GLIS3, UCKL1, TSNARE1, DORIP1, HNRNPLL, ZSCAN20, TEF, NFATC3, EAPP, CRY1, OTUD1, TRIM35, OSBP2, MINDY2, SENP5, CDC42EP3, CCNH, CCN3, PHF23, BCL2, ZDHHC23, RB1CC1, EHMT2, TBC1D8, LSM14B, RBM23, CDK13, TMEM109, CNOT6L, CAND1, TUBA4A, NCK1, FKBP5, STEAP1B, ZNF136, TINF2, ERMP1, OGFRL1, ZBTB7A, CHAC1, ZNF222, CFLAR, FAM107A, TBC1D14, KLHL25, TP63, NFX1, MAX, CYREN, ZC3H7A, ZNF12, CHRNA10, DISP1, TEX2, BZW1, PHTF2, GADD45G, WBP1L, ZNF30, NPAS2, PPM1L, XPO1, DHX36, ARHGEF2, STT3A, JAG2, DBNL, HEY1, PLEKHH3, FOXO1, RFESD, OSBPL2, PPP1R3C, FBXL4, PIK3R1, DDX28, SLC30A7, PHF12, PIK3IP1, OSBPL9, PYGM, TESK2, AFF1, SIK3, XPOT, ZFHX4, DIPK2A, PYGB, PEDS1, DCTN5, SGCB, SIK2, NEO1, MTUS1, TBC1D4, MAMSTR, RBAK, KCTD8, DUSP16, HK2, RC3H1, DLG1, SPIN3, TRIM63, TUBG1, GOSR1, ZNF142, MPV17L2, TIGD5, ABTB2, ZXDA, CEBPG, PER2, SLC12A2, ZNF26, RAI1, TSHZ1, C2orf69, NBPF1, CALM2, SMARCAL1, ELF2, RUNX1T1, BTBD8, USP53, TMCC1, JADE1, HACL2, LRSAM1, UBP1, DCP1A, HDAC10, MGME1, AKAP8, GAB1, RCAN2, TRMO, BAG5, AZI2, JDP2, HIPK2, TYW2, B3GLCT, LRRC2, TMEM187, PPP1R3B, TRMU, FKBP2, DOK7, WDR91, SPRTN, KLF15, KIAA0408, RAB5A, NR1D2, FLRT3, FAM120C, STAG3, XIAP, SMAD1, SP3, RELT, TUBB4B, PTPN3, PYGO1, B3GNT5, UBTD1, RPS6KL1, HDAC9, RBM22, PIAS1, RIOX1, ANKRA2, SRSF6, MRTFB, ZNF449, TRAF2, SRSF5, UBE2J1, EIF1AD, ZNF608, APCDD1, DIXDC1, AGPS, ERBIN, RBM48, EYA4, IDH1, HMGXB3, ANKRD52, SOCS6, AMOTL1, FIGN, CBX5, CTH, SGPP1, LIFR, STC2, ANGPT1, IRS1, SPSB2, AMIGO1, RHOBTB3, PHLPP2, ZBTB35, MIEF1, ATG13, FNDC4, TMEM127, HIPK3, OSBPL6, FIGNL1, SLC31A1, ZNF74, DCP2, LMOD2, ZNF189, LAMB3, CTXN3, UBE2D1, SERINC3, CENPC, MIS18BP1, BHLHE41, PPDPFL, FGD4, F3, JADE2, RFFL, FRMD6, USF3, TEAD4, DAGLA, MTERF2, ZFYVE27, ART1, EME2, NUAK1, SGPL1, KLF9, CHST3, PAFAH2, ANK3, CERK, MEN1, RREB1, APLNR, MTX3, POGLUT1
Column: 41467_2020_18412_MOESM6_ESM.xlsx-Fig2a-union; 41467_2020_18412_MOESM6_ESM.xlsx-Fig4b-Skeletal_muscle_transcripts

Genes (544): MTMR12, FZD7, HIF3A, CRK, AOAH, ZNF333, TBP, AADAT, SRP72, MTMR4, DSN1, ACAT2, AMIGO2, RAB5C, NREP, MEIS1, CIT, SLC39A11, MYO9A, LILRA1, SCAI, LIMD2, MTSS1, SDCBP2, ODR4, FCMR, CCAR1, CCNJ, PRKCE, SLC35G2, ZRANB3, ZNF366, RXRB, MCUB, DUSP4, CCDC51, RAB11A, ASCC1, RIC8B, USP12, PSMG1, SDE2, MED27, GATAD1, DCAF4, GEMIN2, CSNK2A1, SLC7A6, GEMIN6, AGL, CALCR, ARPC5, MAB21L1, CIB1, NFATC2, PPP1R3A, ARMCX4, BMF, CORO1C, MAP2K6, BACH2, ZNF75D, CEP76, FHIP1A, RAB13, RIPK2, ARPC4, SEMA3G, VDR, CHUK, CERT1, KCTD3, ZFP2, MDM2, ACTA1, NAA40, TMEM131, APC2, SOS1, ZGPAT, PPM1K, RARG, KICS2, POLD1, PIK3C2A, ZNF79, WNT4, ST3GAL4, TMEM170B, RGCC, UNC5B, METAP1, KDM4C, TTC14, DAZAP2, PARPBP, C1orf35, EPHB3, ZUP1, FAM20A, CRLF1, ZNF792, NR6A1, PARM1, RAB7B, MAGOH, CENPL, REXO2, CHMP1B, EPOR, RMC1, PDK4, PRUNE1, GLRX, SMAD5, INTS11, FURIN, ORMDL3, DDX39B, PGBD1, RBM17, ZNF727, ZCCHC7, DDIT4, KLHDC10, WDHD1, TRIT1, FRMD4B, KLHL38, SLC30A5, TMEM232, CPSF2, REC8, MDM4, SIRT7, ABCC2, NRIP3, CORO2B, GPR68, BTBD3, SLC49A3, KCNA7, RSBN1L, NFIB, ERCC6L2, ZNF610, TAF5L, BTN2A1, ADGRF5, DTD1, MYF6, DUSP19, DPYD, RFX2, SNAI3, TTC21A, ACBD4, SMURF2, GLIPR1, TAX1BP3, PHETA1, ZNF431, TADA1, VGLL3, RUBCN, DOLPP1, MMP19, TFPI2, LILRA2, DIAPH1, CCDC50, ZNF148, ATP8B4, FAM78A, RBM45, HLA-DPB1, FRMPD4, EML1, C3AR1, TCF7, NR2F2, NEMP2, NRL, CD14, RMND5A, GGNBP2, ITGA10, HOXA11, HS6ST3, GGCX, FBXL17, ZFYVE9, INTS14, PDP1, DTX4, BEST3, TDG, PTCD2, IARS1, MOCOS, AAR2, TM2D2, RPS6KA3, BRAF, ALDH5A1, ST7L, TAF4, MRM3, REST, PPP1R15A, LZTS2, SLC7A5, CD58, TTLL4, ZCCHC2, LBH, PAN3, RIC1, C19orf38, CKM, EPHB4, SNX5, CFP, TANK, CDC50B, KLF4, DDX5, NAV2, PUDP, CCDC174, SUFU, TP53I11, GSK3B, ANTXR2, VCPKMT, INTU, ZNF451, AMMECR1, TCTA, ADA, ALG6, NUSAP1, HSDL1, ITGB2, ALOX5AP, PRMT9, KCNIP2, LATS2, PDLIM4, ZNF669, FAM174B, CCNY, IP6K3, KTI12, ATG4A, LRRC14B, FAM221A, RAB34, PPP1R15B, ANXA9, ARK2C, UBLCP1, LSP1, SLC45A3, LPAR6, FADD, ACHE, PRRC1, DNAJB4, EEIG2, SF3A3, SMOX, ZNF558, LARP7, USP24, CREB3L1, ING3, TRIM23, RASD2, WSCD1, SAP30L, EEF1A2, CENATAC, MBP, BCDIN3D, CYP20A1, DNAJB12, JMJD4, ST6GALNAC3, PSMC1, TEAD1, ATP6V1C1, RBM38, KATNBL1, ESR2, TPGS1, CUL5, DZIP3, CPM, VPS54, PSEN1, RPE, IL15RA, TMEM87A, MAPK14, TUBA1A, CD48, MYO5C, GMFG, SPRED2, MACIR, PRR14L, DSEL, MED13, ZBTB41, EEF1A1, GPAM, TIMM23B, ADGRG2, CLCN5, ALG2, VIRMA, PIGW, SLC25A1, MBNL2, PLEKHF2, AVL9, ZNF626, ZNF274, C3orf49, DESI2, CNOT2, NBEA, PPP2R5C, MEGF6, ZNF398, IGFBP5, RHOH, MASTL, LANCL2, PSMD10, ZNF652, NKIRAS1, MICAL3, KAT14, INMT, RSU1, RTL8A, TLR8, TBCC, GRIP2, ZNF394, KLHL31, CAMK2G, EPN2, MAP4K5, PUS7L, NAA30, FAM193B, RFLNB, NPTX2, TCEAL3, RAP1GAP2, PYCR3, UBA2, RASSF2, MS4A7, RCL1, KSR1, RAI2, TOR1A, TUBGCP3, NHLRC3, AMMECR1L, ATP6V0A1, SDF2L1, FAM107B, SLC1A5, OSBPL8, BTBD7, EML4, SLC13A4, APPL1, SOCS4, UTY, HDIP1, CORO7, HLTF, STEAP3, ABHD13, ANGEL2, PPP4R3B, ITFG1, PICALM, HERC6, TAOK3, FRY, CTSS, WDR35, GPR137C, RANBP1, SLC25A30, CPTP, RALGPS1, CWC25, LMAN2, MLEC, FAM91A1, POLR3C, LRRC32, PTPN4, QNG1, PLXDC2, ZNF583, TMEM65, NHERF2, IL17D, SUCNR1, IRS2, CHST9, ATP2C1, BLTP3B, SYT2, MTMR3, TRPC6, PAQR8, PRR5L, ZNF107, FLVCR1, EZH2, ZNF341, VASN, PKD2L2, CLASP2, SYTL4, MAP3K3, GTPBP3, C17orf58, CNOT9, DEGS1, ZNF473, RIT1, TMEM11, MARCHF6, SYT7, TOMM70, KCP, MOCS1, TMEM215, SLC2A1, IQSEC1, DHODH, INHBA, TIAM2, GTF2A1, TMEM234, MSC, CREBRF, CCNJL, FSAF1, INKA1, KBTBD12, IFIH1, PKD1L2, SNRNP40, C8orf33, BLCAP, FZD3, TBXAS1, NBPF9, FAM53A, RAE1, PACSIN3, SEMA6A, CAMKK1, RLF, MAN1A2, GAB3, THRB, RMI1, PAGR1, KLHL28, SLC46A1, PLA2G4E, ZNF556, SH3GL1, NBAS, ZNF862, PMP22, RPP25, DYNLL1, DHDDS, KLF14, TMEM165, NLRP3, ZSWIM3, HTRA3, CHST2, ASB10, IPO13, CSF2RA, HACD3, PDE7A, NOVA2, SLC35A4, WDR45B, U2AF1L4, SUN1, PCSK6, NAP1L5, EXT2, TPST2, USP6NL, IGSF11, ZBED8, TAB1, ZCCHC9, NBPF14, WDFY4, INPP5E, ZNF195, APTX, KPNA1, CCSAP, MAN2A1, PLEKHA8, LEPR, UCP3, CSAD, FAM50B, MTRFR, SERTAD3, KIF3B, SIX4, REV1, FAT4, RIMOC1, PITX3, FAM89A, NR3C2, ESR1, NGFR, ROCK1, C16orf54
Column: 41467_2020_18412_MOESM6_ESM.xlsx-Fig2a-EXF_unique

Paper: PMC7495469 (part 2 of 3)
